Paper: PMC4902180
Gene lists read by software from the paper's tables and supplementary files (Rummagene). Names were converted to human gene symbols, whatever the organism studied; row order is not kept.

Column: v1.xml-Table_1-Name
Genes (92): ABCA13 ACKR1 ADAM28 ADAMDEC1 ADAMTS9 ADGRD1 AMPD3 AOC3 BBOX1 BHLHE22 BIRC3 CA12 CADM3 CCL2 CCL20 CCL5 CCL7 CCL8 CDKN2B CEMIP CH25H CHI3L1 CHI3L2 CLIC6 COL4A4 COXFA4L3 CP CX3CL1 CXCL1 CXCL12 CXCL3 CXCL5 CXCL6 CXCL8 CYP7B1 DENND2A DNAJB5 DPY19L1 ELOVL2 ERC2 GALNT17 GCLC GK3 GLDN GREM1 HCK HTR2A IGFBPL1 IL13RA2 IL26 IL33R IL6 IP6K3 ITGA8 KCNT2 KIAA0319L KRT34 LARGE1 LBP MGAM MLC1 MMP1 MMP13 NAMPT NRCAM NRG3 PDPN PF4V1 PLXNC1 PNLIPRP3 PPFIA4 PRDM1 PSG3 RASGRP1 REPS2 RFLNA RNF141 SAA4 SFRP2 SFRP5 SH3RF2 SLC6A1 STC1 STYK1 TCIM TGM2 TMEM132A TNFAIP3 TNFAIP6 TNIK TNNI3K VNN2
